Paper: PMC13575140
Source: Rummagene, which extracts columns of genes from supplementary tables. Genes are given as human symbols even where the study used another organism, and not in the table's order.

Column: 41467_2026_76502_MOESM3_ESM.xlsx-Sheet1-312_genes_with_full_exon_coverage
Genes (112): ABCA13, ABL1, ACTG1, AHNAK, ALK, APOBEC3B, ARID1B, ASH1L, ATM, AXL, BAZ2B, BCL6, BRCA1, BRSK1, C8orf34, CCND2, CDA, CDKN1A, CHD9, CNOT4, COPS2, CRKL, CSNK1A1, CYP1B1, DHX35, DICER1, DNMT3B, ECT2L, ELAC2, EMSY, EPHA3, EPHA4, ERCC1, ERCC4, ERCC5, ETS1, EZR, FANCC, FBXW7, FCRL4, FLT1, FN1, FZD1, GLB1L3, GNAQ, GPX1, H2AC16, H3C7, HCN1, HMCN1, HSD3B1, IDH2, IGF1, IL6ST, ITGB3, JAK1, KEL, KRAS, LCP1, LRRC7, LRTM3, MAPK3, MDM2, MRE11, MTHFR, MUTYH, MYCL, NCAM2, NFE2L3, NFKBIA, NRG1, NTRK2, OGDH, P4HB, PCDH18, PDGFRA, PHF6, PLCG1, POLD1, PPM1D, PRRX1, PTPRB, PTPRD, RAD51D, RAD54L, RANBP2, RARA, RECQL4, RHOT1, ROS1, RSPO2, SEC31A, SETD2, SGCZ, SLC22A16, SMC1A, SOX2, SPRR3, SUCLG1, TAL1, TCF7L2, TENM3, TENT5C, TLL2, TP53, TPR, TTF1, UMPS, WDTC1, XIAP, XRCC2, ZFP36L2

Column: 41467_2026_76502_MOESM3_ESM.xlsx-Sheet1-Unnamed_1
Genes (115): ABCB1, ACTG2, ACVR1B, AKAP9, ARAP3, ARID2, ASMTL, ATR, ATRX, B2M, BBC3, BCL2L11, BCL9, BRCA2, BRINP3, BRWD1, CACNA1E, CCNA1, CCND3, CDH11, CDKN1B, CHFR, CNTN1, CPS1, CSF1R, CSNK1G3, CYP2A13, DHX9, DNMT3A, DOCK2, EED, ELF1, EPHA5, EPHA7, ERCC1, ERCC5, ERG, ETV1, FANCA, FANCD2, FGF10, FGF19, FGFR1, FLT3, FNDC4, G3BP1, GLI1, GNAS, GRB7, H2AC17, H3C8, HDAC4, HNF1B, HSP90AA1, IFNG, IGF2, IMPG1, ITK, JAK2, KIF5B, KMT2C, LEF1, LRP1B, LRRK2, MCC, MDM4, MLLT3, MSH2, MTRR, MYC, NBN, NCF2, NCOA4, NKX2-1, NKX3-1, NRP2, NSD2, NTRK3, OMD, PABPC1, PCSK6, PDGFRB, PIK3C2A, PLCG2, POLE, PPP1R17, PRX, PTPRK, RAC1, RAD54L, RASA1, RB1, RIT1, RPTOR, RSPO3, SDC4, SEMA3A, SF3B1, SGK1, SLC67A1, SMC1B, SOX9, SPSB4, SUCLG2, TBL1XR1, TERT, TLR4, TRAF2, TSC1, TUBA3C, UPF3B, WRN, XPC, ZFPM2, ZMAT3

Column: 41467_2026_76502_MOESM3_ESM.xlsx-Sheet1-Unnamed_2
Genes (108): ABCC1, ACVR2A, AKT1, ALB, ARFGEF1, ASPM, ASXL1, BAP1, BBS9, BCORL1, BRAF, BRD4, BTLA, CADM2, CCNB3, CCNE1, CDH18, CDKN2A, CHI3L1, CNTN5, CTCF, CTLA4, CYP2C8, DIAPH1, DOCK7, DOT1L, EEF1A1, ELF3, EPHB1, EPHB2, ERRFI1, ETV5, FANCA, FANCC, FANCE, FAP, FGF12, FGF3, FGFR2, FLT4, FOXA2, G3BP2, GLI2, GRIN2A, GSK3B, H3C10, HDAC9, HNRNPDL, HSP90AB1, IFNGR1, IGF2R, ING1, ITSN1, JAK3, KLF4, LGALS8, LYN, MAF, MCM3, MED12, MMP11, MPL, MSH6, MUC5B, MYCL, NCF4, NLRC3, NOTCH1, NOTCH2, NRXN1, NSD3, OPCML, PABPC3, PALB2, PCSK7, PDK1, PIK3C2B, PLK1, POT1, PPP6C, PSG2, PTPRO, RAD50, RASGRP1, RBM10, RECQL, RNASEL, RUNX1, RUNX1T1, SEMA3E, SH2B3, SLC22A2, SLC34A2, SLX4, SNCAIP, SPOP, SPTA1, SULT1A1, TBX15, TET1, TET2, TLX3, TRAF7, TSC2, TUBB3, USH2A, XRCC1, ZIC3

Column: 41467_2026_76502_MOESM3_ESM.xlsx-Sheet1-Unnamed_3
Genes (112): ABCC11, ACVRL1, AKT2, AMOT, ARFGEF2, ASTN1, ATM, BARD1, BCAS1, BCR, BLM, BRCA1, BRIP1, BUB1, CALR, CCT3, CD274, CDH23, CDKN2B, CHN1, CNTNAP1, CRLF2, CTNNA1, CTNNA2, CYP2D6, DIS3L2, DPYD, EGFL7, EGFR, ELMO1, EPHB4, EPHB6, ESR1, ETV6, FANCC, FANCD2, FANCF, FASLG, FGF14, FGF4, FGFR3, FOXA1, FOXO1, GAB2, GLI3, GRM3, GSTM5, H2BC5, H3C11, HECW1, HOXA11, HSPA8, IGF1R, IGLL5, INHBA, JARID2, JUN, KLHL6, LIFR, LZTS1, MAP2K1, MDC1, MEF2B, MMP2, MRE11, MYCN, MYH11, NBN, NCK1, NOD1, NOTCH2, NTM, NTRK1, OR11G2, PAG1, PDCD11, PIK3C2G, PIK3CA, PLXNA1, PPP2R1A, PRDM16, PRKN, PSIP1, PTPRS, RAD50, RAD51, RBL1, RECQL, RECQL4, ROBO1, RUNX2, SDHA, SEMA6A, SH2D1A, SLC22A3, SMAD2, SNTG1, SRC, SRD5A2, SUZ12, TBX22, TERT, TFDP1, TGFBR2, TMEM132D, TRIM24, TSHR, TUSC3, USP6, WIPF1, XRCC3, ZNF217

Column: 41467_2026_76502_MOESM3_ESM.xlsx-Sheet1-Unnamed_4
Genes (114): ABCC2, ADAM29, ADGRL2, AKT3, ANGPT1, ARHGAP29, ASXL2, ATR, BCL10, BCL2, BIRC3, BLM, BRCA1, BRD4, BTK, CAMTA1, CCT5, CDC73, CDK13, CDKN2C, CIITA, CNTNAP5, CRNKL1, CTNNB1, CTNND1, CYP3A4, DLC1, DRGX, EGR3, EIF1AX, ELN, ELOC, EPOR, ERBB2, EWSR1, EXT1, FANCD2, FANCE, FANCG, FAT3, FGF23, FGFR1, FOXL2, FOXO3, GABRA6, GMPS, GSTP1, H2BC11, H4C9, HDAC1, HEY1, HOXA13, HSPD1, IKBKE, IKZF2, INPP4A, KALRN, KDM5A, KIF5B, KLK1, KNSTRN, MACF1, MAP2K2, MECOM, MEN1, MN1, MRE11, MS4A1, MYD88, MYH14, NCOA3, NOS3, NOTCH3, NTRK2, NUMA1, OR2T4, PAK1, PALB2, PARP1, PDE4DIP, PIK3C3, PIK3CB, PLXNB2, PRDM1, PREX2, PSMB1, PTPRT, RAD51, RAD51B, RECQL4, REL, ROBO2, RXRA, SDHAF2, SERPINA7, SH3PXD2A, SLC34A2, SMAD3, SNX29, SRGAP1, STAG2, SVEP1, TFDP2, TFE3, TMEM127, TNFSF11, TRIM58, TXNIP, U2AF1, USP8, WNK1, WRN, YAP1, ZNF384

Column: 41467_2026_76502_MOESM3_ESM.xlsx-Sheet1-Unnamed_5
Genes (112): ABCG2, ADAMTS5, ALK, ANK3, ARHGAP35, ATIC, ATRX, BCL11A, BCL2L1, BMPR2, BRCA1, BRCA2, BRIP1, CARD11, CASP1, CCT6B, CD74, CDH1, CEBPA, CHD1, CLDN18, COL1A1, CRTC1, CUL3, CUX1, CYP3A5, DMD, DTX1, EIF2AK3, EME2, EMSY, EPPK1, ERBB3, EXT2, EZR, FANCE, FANCF, FANCL, FAT4, FGF6, FGFR2, FOXP1, FOXQ1, GATA1, GNA13, GUSB, H1-2, H2BC12, H3-4, HGF, HOXA3, HSPH1, IKZF1, IKZF3, INPPL1, KAT6A, KDM5C, KIT, KRTAP5-5, LPP, MAD1L1, MAP2K4, MEF2C, MET, MNDA, MSH2, MYH9, NBN, NCOA4, NOTCH4, NPM1, NTRK3, NUP107, NUTM1, OR4A15, PAK3, PAX5, PDGFB, PIK3CG, PIM1, PMS2, PNRC1, PRF1, PRKAR1A, PSMB5, PTPRU, RAD51B, RAD51C, RELN, RET, ROBO3, RYR1, SDHB, SETBP1, SHH, SLCO1B3, SMAD4, SOD2, SRGAP3, STAT3, SYNCRIP, TCF12, TFE3, TMPRSS2, TNN, TRIO, TYMS, VEGFA, VEZF1, WNT5A, YY1AP1, ZNF521

Column: 41467_2026_76502_MOESM3_ESM.xlsx-Sheet1-Unnamed_6
Genes (113): ABL2, ADCY1, AGO3, ANKRD11, APC, ARID4B, ATP11B, AURKA, BCL11B, BCOR, BNC2, BRCA1, BRCA2, BRIP1, C1QA, CASP8, CASQ2, CD22, CDK12, CHD1L, CHEK1, CILK1, CLP1, COL26A1, COL2A1, CSF1, CXCR4, CYLD, DCC, DNAH6, DUSP22, EGFR, EP300, EPS15, ERBB4, EZH2, F8, FANCF, FANCG, FANCM, FCGR1A, FGFR3, FLG, FRMPD4, FUBP1, GATA2, GNG2, H1-3, H2BC17, H3-3A, HLA-A, HNF1A, HOXA9, IL10, IL7R, INSR, KAT6B, KDM6A, L3MBTL1, LRP2, MAGI2, MAML2, MAP3K1, MGA, MITF, MNX1, MSH3, MYO3A, NCOR1, NCOR2, NQO1, NRAS, NUP210, OR4C6, PASK, PBRM1, PDGFRA, PDILT, PIK3R1, PKD1L2, POLQ, PRKAA1, PTCH1, PTGS1, RAB35, RAD50, RAD51C, RAD51D, RFC1, RHOA, ROCK1, RYR2, SDHC, SETDB1, SI, SLIT1, SMARCA4, SOS1, SRSF2, STK11, SYNE1, TCF3, TGFBR1, TNFAIP3, TP53BP1, TPM3, TRPC5, TYR, VHL, VIM, WSCD2, ZBTB16, ZNF638

Column: 41467_2026_76502_MOESM3_ESM.xlsx-Sheet1-Unnamed_7
Genes (112): ACACA, AFF1, AMER1, ANKRD30A, AR, ARID5B, ATP12A, AURKB, BCL2A1, BLM, BPTF, BRCA2, BRIP1, C1S, CBFB, CBLB, CD33, CDK4, CHD4, CHEK1, CHEK2, CLSPN, COL5A1, CSF3R, CYBA, DAXX, DDX3X, DNAJB1, DYSF, EIF3A, EML4, EPAS1, ERBIN, ERCC1, FAM131B, FANCG, FANCL, FAS, FCGR2A, FGFR4, FLI1, FUS, GALNT12, GFRAL, GPC3, H1-4, H3-3B, H3C2, HLA-B, HOXB13, HOXC13, ICOSLG, IL1RAPL1, INPP4B, IRF4, KCNJ5, KDR, LAMA2, LRP4, MAML2, MAPK1, MET, MIB1, MLH1, MSH4, MSH6, MYOD1, NCSTN, NF1, NR1I2, NSD1, NUP93, OR5L2, PAX3, PCK1, PER1, PIK3R2, PKHD1, PMS2, POM121, PRKCB, PTCH2, PTGS2, RAC2, RAD51, RAD51D, RAD52, RAF1, RGS3, RICTOR, RPGR, SBDS, SDHD, SF1, SIN3A, SLIT2, SMARCB1, SOX10, SRSF7, SUFU, TAF1, TCF4, THBS2, TNFRSF14, TP63, TRRAP, UBE2D2, VTCN1, WRN, WWOX, ZC3H11A, ZNF750

Column: 41467_2026_76502_MOESM3_ESM.xlsx-Sheet1-Unnamed_8
Genes (110): ABRAXAS1, ACIN1, ADGRA2, AFF2, ANKRD30B, ARAF, ARNT, ATP1A1, AXIN1, BCL2L11, BMPR1A, BRD2, C3orf70, CBL, CBR1, CD5L, CDK12, CDK6, CHD6, CHEK2, CIC, CLTC, COL5A2, CSMD1, CYP19A1, DDR1, DDX5, DNM2, E2F3, EIF4A2, EPC1, EPCAM, ERCC2, ERCC3, ERG, FAM135B, FANCL, FANCM, FAT1, FCGR2B, FH, FLNC, FXR1, GATA3, GIGYF1, H2AC6, H3-5, H3C3, HLA-C, HOXD11, HRAS, ID3, IL21R, IRF2, IRF6, KCNQ2, KEAP1, LATS1, LRP5, MAML3, MAX, MIOS, MLH3, MSH2, MSN, MST1R, NAP1L1, NDUFA13, NF2, NR2F2, NTHL1, NUP98, OR6F1, PAX7, PDCD1, PGR, PLAG1, PMS1, POM121L12, PRKCI, PTEN, PTPN13, RAD21, RAD51B, RAD54L, RET, RHEB, RINT1, RPS6KB1, SCUBE2, SERPINB3, SF3A1, SLC16A1, SMARCD1, SMO, SOX17, STAG1, SYK, TAF15, TCL1A, TJP1, TOP1, TP73, TSHZ2, UBR5, WASF3, WT1, WWP1, ZFHX3, ZNF804B

Column: 41467_2026_76502_MOESM3_ESM.xlsx-Sheet1-Unnamed_9
Genes (110): ACTB, AFF3, APEX1, ARID1A, ASCL4, ATP2B3, AXIN2, BCL3, BRAF, BRD3, CBR3, CCND1, CD74, CDK8, CHD8, CHEK2, CNOT3, COL5A3, CREBBP, CSMD3, CYP1A1, DDR2, DEK, DNMT1, EBF1, EIF4G3, EPHA1, EPHA2, ERCC3, ERCC4, ESR2, ETV6, FANCA, FANCM, FAT2, FCGR3A, FLCN, FMN2, FYN, GKN2, GNA11, GPS2, H2AC11, H3C4, HCLS1, HLF, HOXD13, IDH1, IFITM3, IL6, IRS1, IRS2, KDM2B, KIT, KMT2A, LATS2, LRP6, LSMEM1, MAP3K13, MCL1, MLH1, MRTFA, MSR1, MTOR, MYC, NAV3, NFATC4, NFE2L2, NR4A2, NTRK1, OBSCN, P2RY8, PC, PDCD1LG2, PHF1, PLCB1, PMS2, POU2AF1, PRKDC, PTPN11, PTPN2, RAD51C, RAD51D, RAD54B, RAF1, RECQL, RHOH, RNF43, ROS1, RPS6KB2, SDC4, SERPINB4, SFPQ, SLC1A2, SMARCE1, SOCS1, SPEN, STAT1, TAF1L, TBX3, TEC, TLE1, TOP2A, TPM3, TSHZ3, UGT1A1, WDR90, WWP2, XPO1, ZFP36L1
